Paper: PMC13748784
Source: Rummagene, which extracts columns of genes from supplementary tables. Genes are given as human symbols even where the study used another organism, and not in the table's order.

Column: ADVS-9999-e78670-s002.pdf-2-IL7R
Genes (39): FGFBP2, COL1A2, PLVAP, CD28, CD19, GNLY, CLDN5, EGFL7, CD3D, TPSB2, CD2, DCN, JCHAIN, PRF1, NKX2-1, SFTPB, CEACAM6, RGS13, ICOS, MFAP4, VWF, MS4A1, FBLN1, CD79A, LUM, MS4A2, NKG7, CDH5, TPSAB1, MZB1, CSF1R, MS4A6A, C1QC, S100A8, CST7, AIF1, NAPSA, KRT7, GATA2

Column: ADVS-9999-e78670-s002.pdf-8-K-means_cluster
Genes (26): CXCR6, GNG7, PBX4, DERL3, TNFRSF25, CD3D, JSRP1, MS4A1, CXCR3, CD19, CD40LG, CD2, SPOCK2, BANK1, CD79A, ADAM28, CTLA4, LY9, POU2AF1, CAMK4, LEPROTL1, TNFRSF13C, GZMK, TRAT1, TNFRSF17, PDCD1

Column: ADVS-9999-e78670-s001.xlsx-S4-Unnamed_1
Genes (159): BANK1, DERL3, SFTA2, EREG, FCRL5, SAMD3, BLK, CAMK4, LST1, TNFRSF13C, TPSB2, TNFRSF25, TTC38, LY9, MRC1, SLC45A3, SPI1, FCER2, HDC, TCF21, CDH5, CTLA4, LEPROTL1, CXCR6, HYAL2, FAM167B, VWA5A, KLRC2, CD28, NAPSA, BGN, MZB1, FOLR1, GNG7, NTM, TPSAB1, GCSAML, DUSP4, NCF2, C5AR1, NKX2-1, CSF1R, RETN, GATA2, CXCR3, S1PR5, KIT, DIPK2B, COL3A1, RAMP3, RGS13, VPREB3, CD3D, CST7, TPM2, SMIM22, MS4A7, HPGD, NKG7, RHEX, WFDC2, CCL4, SLCO2A1, CTSW, CCL14, LAIR2, FCRLA, TNFRSF13B, PRELP, COL6A3, PGC, SFTA3, SLC34A2, FGFBP2, GPR171, VWF, CLDN5, ACKR1, CALCRL, MS4A6A, CEACAM6, MS4A2, EGFL7, CD79A, AGR3, KIR3DL2, AIF1, IL33R, CTSG, S100A8, EMCN, POU2AF1, FXYD3, PCOLCE, CPA3, CD2, CYP4B1, ACTA2, LUM, PDCD1, TPSD1, OLR1, ADGRL4, FCN1, GZMK, CD40LG, MYOM2, MFAP4, JCHAIN, DCN, COXFA4L2, TNFRSF17, SLC18A2, SVOPL, SPOCK2, GZMH, CXCL17, MS4A1, HPGDS, SFTPB, ICOS, S100A14, CLEC7A, SH2D1B, GZMB, C1QC, ADH1B, PRF1, COL1A2, PTN, IL1B, CD247, KLRD1, RAMP2, IL7R, CLEC14A, PIGR, SFTPD, MNDA, MUC1, PLVAP, GNLY, TRAT1, ADAM28, RCAN3, CD19, MMRN2, LTBP2, PBX4, JSRP1, PPP1R14A, KLRF1, MSR1, TAGLN, CYYR1, KRT7, HIGD1B, LGALS2, FBLN1

Column: ADVS-9999-e78670-s001.xlsx-S6-Supplementary_Table_6_Resident_and_circulative_T-cell_siganture_genes_related_to_Figure_2C
Genes (26): RGS2, KLF2, RUNX3, ITGAE, RBPJ, KLF3, ITGB1, SELL, CCR5, CCR6, ZNF683, IL7R, CCR7, ITGA1, CXCR6, NR4A2, TCF7, BHLHE40, IL2RB, CXCR3, RGS1, S1PR1, ITGA4, CRTAM, PRDM1, ADGRE5
